Paper: PMC11812691
Gene lists read by software from the paper's tables and supplementary files (Rummagene). Names were converted to human gene symbols, whatever the organism studied; row order is not kept.

Column: bmjph-1-1-s001.pdf-0-
Genes (5): RPS17, RPS18, RPS19, RPS20, RPS21
